Paper: PMC3467273
Gene lists read by software from the paper's tables and supplementary files (Rummagene). Names were converted to human gene symbols, whatever the organism studied; row order is not kept.

Column: pone.0046863.s002.docx-0-Symbol
Caption: entire set (707 probesets) and a heatmap (335 genes) is available in supplementary material (**Table S1**)  All probe sets in the single gene analysis differentially expressed at the 1.5-fold level, p<0.05. (DOCX)  Click here for additional data file
Genes (225): SVOPL FREM2 MRC1 CXCL8 TAP1 CASP1 SLCO4A1 SLC25A13 LCP1 C5AR1 PLA2G4C MS4A6A MMP9 PTPRS AIM2 SPATA22 ITGB2 GPR183 GBP1 CTSH CORO1A FAT3 LYZ ARHGAP15 CD86 BHLHE40 F13A1 TMEM44 S100A1 S100A7 CEP162 SQOR TFEC OGDHL SCIN PIK3AP1 NKAIN4 AKNAD1 TMEM47 GPNMB RNASE2 LTBP1 UBE2W RGN FGR BCL2A1 DENND2D BCL2L11 CD83 IL10RA SOX11 PYHIN1 MTARC1 CD74 CD274 CD14 LY75 CCR5 KCNA2 LCP2 BATF ALOX5 CXCL10 ANGPT1 ISG20 C7 TRIM2 TRAF3IP3 CPAP ERO1A STOM CCL3 CAPN11 CHI3L1 AOAH GPATCH2 WTAP DTX1 RAC2 ZNF397 RXFP1 ADAMDEC1 UBD ACTN2 CHI3L2 CCL5 ACAP2 BIRC3 EHD3 CPT1A S100A8 PLAU C1QC PTGR3 NOD1 C1S HK2 WNT3 RGS4 FGL2 GPR65 DPYSL4 SASH3 PTHLH TNFAIP3 ADAM18 LY86 GBP2 BIN2 ZNF559 CLEC7A CDKL1 WNT5A SNX2 IRS4 WIPF1 IL5RA C1QA TREM1 GPR84 MMP1 CD53 AVIL SLPI CD48 FABP4 CP ACTG2 ZFX ZNF300 SYT17 MYO7A EPHA5 CLEC4A GJD3 CFB ATF3 APCDD1 TPK1 PTX3 CD37 HTRA1 RASD1 SPP1 SIGLEC11 STX11 IKZF1 CCL19 CYBB RNASE6 CCL18 GADD45A IDO1 PFKFB3 APBB1IP EVI2B PALMD FPR2 LPXN CA12 MS4A7 NCF2 CCL2 MS4A4A PIK3C2G FRYL GFM1 SMPDL3A PLCG2 IDS CHIT1 PYGL RERG BCL3 CPEB4 LYVE1 CEBPG SH3GL2 KYNU AMPD3 TANK SYTL3 ATP8B1 TYROBP TMEM87B PSME2 PLAC8 CH25H ZFP82 ATP6V0D2 MYF6 IRAK2 MRPL44 ADSS2 LRRFIP1 CSF3R LCN2 SYK KDELR2 SLAMF8 CYTIP AIF1 TLR2 TNFAIP6 ICOS NCF1 BRWD1 GDF15 SSTR1 CSTA COL4A4 TSPAN7 TNFSF13B TLR4 IL1B HAS2 SGIP1 TAF9 CST7 RGS10 SERPINA3 SAMSN1 CHST11 GZMB SCN1A
